Paper: PMC7532677
Gene lists read by software from the paper's tables and supplementary files (Rummagene). Names were converted to human gene symbols, whatever the organism studied; row order is not kept.

Column: thnov10p11215s2.xlsx-logFC_2-Genes
Caption: Supplementary table S1  Click here for additional data file
Genes (263): ACSL5, ACTA1, ACTB, ACTC1, ACTG1, ADAM11, ADGRG1, ADGRG6, ADPRHL1, AFP, AGPAT2, AKAP6, ALB, ALDH1A1, AMBP, ANXA4, AP1M2, APOA1, APOA2, APOB, APOE, AREG, ATP2A2, B4GALT1, BICC1, C3, CAMK2N1, CAP2, CARD10, CARD11, CD24, CDC42EP1, CDH1, CDH17, CDH6, CDKN1A, CDKN2B, CDX2, CEACAM5, CEACAM6, CEACAM7, CER1, CFTR, CGN, CHRM2, CKB, CLDN1, CLDN3, CLDN4, CLDN6, CLDN7, CLGN, COL11A1, COL9A2, CORIN, CTSE, CTSH, CXCL1, CXCL5, CXCL6, CXCL8, CYBA, DCDC2, DES, DHCR24, DKK1, DLK1, DNAJC22, DPP4, EFNB3, EGFR, EHF, ELF3, ELOVL2, EMP2, ENC1, EPCAM, EPS8L2, ERRFI1, ESRP1, F2RL1, FABP1, FAM241A, FBLN1, FGA, FGB, FGF12, FGFR3, FGFR4, FGG, FN1, FOXA1, FTL, FURIN, FZD1, FZD5, GDF15, GJB1, GOLM1, GPC4, GPRC5A, GPX3, GSTP1, GUCY1A1, HABP2, HACD1, HAND1, HAND2, HHEX, HLA-E, HMOX1, HNF4A, HPN, HRC, HSPB6, ID1, ID2, ID3, IFIT1, IGFBP5, IL32, INAVA, ITGA2, ITGB4, ITGB6, ITIH2, ITPR3, JPH2, JUNB, KIF12, KLF5, KRT18, KRT7, KRT8, LAD1, LAMA1, LAMA2, LAMC2, LCN15, LDB3, LEFTY2, LSR, LTB, LY6E, LYZ, MAL2, MEP1A, MFAP4, MMP14, MMP7, MT1E, MT1G, MT1H, MT2A, MTUS2, MUC13, MYH14, MYH7, MYL2, MYL3, MYL4, MYL7, MYL9, MYO18B, MYOM1, NDRG1, NHERF1, NHSL3, NPPA, NREP, NXPH2, OBSCN, PAH, PDK1, PDK4, PDZK1, PHGR1, PIK3AP1, PKP3, PLCXD3, PLIN2, PLXNA4, PPFIA4, PPP1R1A, PROM1, PRSS22, PRSS23, PRSS35, PRSS8, PTPRF, RAB25, RBM47, RBP4, RCAN2, RCSD1, RELN, RGL3, RHOB, RND1, RUNX1T1, S100A11, S100A14, S100A6, SAT1, SDC4, SELENOP, SERINC2, SERPINA1, SERPINA4, SERPINA5, SERPING1, SFRP5, SLC26A2, SLC2A3, SLC39A5, SLC44A4, SLC7A7, SLCO2A1, SORL1, SOX9, SPHKAP, SPINK1, SPINT1, SPINT2, SPOCK2, SPON1, SPP1, ST14, STARD4, STAT1, SULF2, TACSTD2, TAGLN2, TCAP, TCIM, TF, TFF1, TFF3, TGFBI, TLE1, TM4SF1, TM4SF4, TMC4, TMEM37, TMSB10, TMSB4X, TNC, TNFAIP2, TNFRSF21, TNNC1, TSPAN8, TTN, TTR, TTYH1, UGT2A3, UNC45B, UPK1B, VAMP8, VCAM1, VIL1, VSTM2L, VTN, WFDC2
